Paper: PMC7350670
Source: Rummagene, which extracts columns of genes from supplementary tables. Genes are given as human symbols even where the study used another organism, and not in the table's order.

Column: 12864_2020_Article_6885.nxml--Gene
Caption: numbers of genes that were exclusively expressed in human GV and MII oocytes were **2**  Degradation of transcripts during human oocyte GV-to-MII transitionTranslational terminationMRPL28MRPS11UPF1MTRF1MRPS22Cytosolic transportPIK3C3STX5GOSR1WIPI1ANKRD27YKT6GGA1WDR91SNF8SYS1Golgi vesicle transportRNF139CCDC22TMED1LMAN2LPREBVesicle dockingVPS11SNPHVPS33ARAB3DSTX10RABEPK
Genes (26): ANKRD27, CCDC22, GGA1, GOSR1, LMAN2L, MRPL28, MRPS11, MRPS22, MTRF1, PIK3C3, PREB, RAB3D, RABEPK, RNF139, SNF8, SNPH, STX10, STX5, SYS1, TMED1, UPF1, VPS11, VPS33A, WDR91, WIPI1, YKT6
